Source: Rummagene, which extracts columns of genes from supplementary tables. Genes are given as human symbols even where the study used another organism, and not in the table's order.

Genes (7): CALR CD53 FRAS1 LMAN1L NSMAF PIK3R3 THSD4
Column: media-6.csv--Unnamed_1423

Genes (7): CASQ1 CNTNAP1 DPF3 MAFK NUP155 THOC7 UBA5
Column: media-6.csv--Unnamed_1424

Genes (7): ANP32A DCAKD ENC1 NCK2 SLC25A22 TESMIN UXS1
Column: media-6.csv--Unnamed_1425

Genes (7): CYSTM1 FEZ2 KCNAB2 NPRL3 PODNL1 SLC66A2 ZNF750
Column: media-6.csv--Unnamed_1426

Genes (7): ASRGL1 FEZ1 GAN GNPAT HDAC11 IKBKG ZNF668
Column: media-6.csv--Unnamed_1427

Genes (7): ARHGEF10 CAMK4 EDC3 FZD3 GAS7 PLBD1 PROK1
Column: media-6.csv--Unnamed_1428

Genes (7): CARD11 DGKZ GEMIN7 LPCAT1 NAA15 SLC7A5 ZNF592
Column: media-6.csv--Unnamed_1429

Genes (7): C1orf115 DBF4B DGKE DYRK3 IKBKE PTDSS2 RIN3
Column: media-6.csv--Unnamed_1430

Genes (7): CAMK2A DGKD ELMO3 RAB11FIP4 SH3PXD2A SPSB1 ZNF672
Column: media-6.csv--Unnamed_1431

Genes (7): ATP8B4 CST7 HM13 KATNBL1 MAML2 MICAL2 TEDC2
Column: media-6.csv--Unnamed_1432

Genes (7): COL27A1 FNIP1 FRMPD3 MCTP1 MYO19 RPP21 SLC38A1
Column: media-6.csv--Unnamed_1433

Genes (7): BRD3 CYBRD1 DOT1L FBF1 GDPD5 MICALL2 PPM1F
Column: media-6.csv--Unnamed_1434

Genes (7): FBXO38 LZTS2 NAA60 PAQR8 RALGPS1 SUGCT TMEM134
Column: media-6.csv--Unnamed_1435

Genes (7): ABLIM2 CD58 CPZ KLHL36 MUS81 TDRD3 TMC7
Column: media-6.csv--Unnamed_1436

Genes (7): ABCC11 BTNL8 CLMN CYRIA HKDC1 L3MBTL3 PLCH2
Column: media-6.csv--Unnamed_1437

Genes (7): ADM2 CHST1 FBXO11 GSDMD INTS14 NEURL4 SKIC3
Column: media-6.csv--Unnamed_1438

Genes (7): CBX4 CHD9 HS2ST1 SLX4 SPEF2 SPRING1 TRIM11
Column: media-6.csv--Unnamed_1439

Genes (7): ALG9 CSRNP2 FHOD3 MAP6D1 MEGF11 SHISAL1 TTLL4
Column: media-6.csv--Unnamed_1440

Genes (7): ARMC5 MEGF10 SHANK3 SOCS5 SPG11 TXNDC5 UBXN8
Column: media-6.csv--Unnamed_1441

Genes (7): CLPB DOC2B HHIPL2 MDC1 NUP214 TNIP3 ZCCHC3
Column: media-6.csv--Unnamed_1442

Genes (6): CCDC92 DOC2A HPS6 IQCB1 KIAA0319L MYLK2
Column: media-6.csv--Unnamed_1443

Genes (7): ALPK1 FAM120B PDRG1 STRIP1 SYNPO2L VASH2 ZNF516
Column: media-6.csv--Unnamed_1444

Genes (7): APOLD1 CD59 COQ8B GSTCD MICALL1 NAA50 SPIRE2
Column: media-6.csv--Unnamed_1445

Genes (7): ACSF2 CAMK2B CCNP JPH4 LPIN2 SLX9 TTC21B
Column: media-6.csv--Unnamed_1446

Genes (7): CDADC1 CUL4A MARF1 RGS8 SLC35E1 SLTM TARS2
Column: media-6.csv--Unnamed_1447

Genes (7): AGPS EIF5B KAT6A MMRN2 NUBPL PLPP5 TRIM8
Column: media-6.csv--Unnamed_1448

Genes (7): EAF1 EHMT1 GHDC IPO13 L2HGDH ORAI2 URM1
Column: media-6.csv--Unnamed_1449

Genes (7): DHDDS MCM8 NECTIN4 NKD1 RUFY1 SDC3 ST7
Column: media-6.csv--Unnamed_1450

Genes (7): CAMKMT CUL3 ELL3 PLPPR3 PPFIA3 SLC25A44 SNX27
Column: media-6.csv--Unnamed_1451

Genes (7): CEP63 EFCC1 SACK1D STON2 SYNDIG1 TTI1 ZC3H8
Column: media-6.csv--Unnamed_1452

Genes (7): CLMP FAM53B HELZ2 HOPX NOL10 PHAF1 TMEM163
Column: media-6.csv--Unnamed_1453

Genes (7): CAB39L CDIN1 DEPDC5 ERMP1 ITPRIP METTL8 STAM
Column: media-6.csv--Unnamed_1454

Genes (7): CNOT12 CUL2 ITM2C ITPKC KDM4A KDM8 PAQR6
Column: media-6.csv--Unnamed_1455

Genes (7): ACSS1 CIPC DENND1C N4BP1 PEAK1 SCUBE1 TSPAN14
Column: media-6.csv--Unnamed_1456

Genes (7): CDT1 CEP76 CLINT1 CUL1 DIXDC1 MLLT10 PIP4K2C
Column: media-6.csv--Unnamed_1457

Genes (7): CUBN JADE1 KAZALD1 PGBD1 TANC1 TMC5 VGLL4
Column: media-6.csv--Unnamed_1458

Genes (7): DENND2D DIAPH3 FHDC1 GREB1 MAK16 MTERF2 NHEJ1
Column: media-6.csv--Unnamed_1459

Genes (7): ATRN CCDC6 NUP93 SCD5 SSH2 TSC22D4 ZDHHC11
Column: media-6.csv--Unnamed_1460

Genes (7): ATAT1 BZW1 FCN3 MAP1LC3A SLC68A1 TSSK3 WDCP
Column: media-6.csv--Unnamed_1461

Genes (6): AKAP1 CSPP1 FOXN1 GFM1 UBE3C WLS
Column: media-6.csv--Unnamed_1462

Genes (7): DNAJC5B FLAD1 GRHL2 NHERF4 PRORP SLC12A8 VMP1
Column: media-6.csv--Unnamed_1463

Genes (7): DSN1 EDEM1 GNPTG ISCA1 MAPKAPK5 NCOA4 TLCD3A
Column: media-6.csv--Unnamed_1464

Genes (7): CAMK2D EPHX3 IFT56 PDGFD SCRT2 TRAM2 TTF2
Column: media-6.csv--Unnamed_1465

Genes (7): BHLHE40 PUM1 SLC14A2 STN1 TET1 TM4SF20 TPST2
Column: media-6.csv--Unnamed_1466

Genes (7): CASR CPEB4 DOCK8 ELOVL7 NEK11 PIAS1 PPP6R2
Column: media-6.csv--Unnamed_1467

Genes (7): CALD1 CDC14B DHX34 JHY PPP1R14C TPST1 ZKSCAN3
Column: media-6.csv--Unnamed_1468

Genes (7): CDC14A ELL PARD6B PCNX2 RPAP2 SP6 ST18
Column: media-6.csv--Unnamed_1469

Genes (7): CBLL1 CCDC68 ESRP2 TCAP TRIM7 ULK2 ZGPAT
Column: media-6.csv--Unnamed_1470

Genes (7): DOCK5 HERPUD1 KLF11 NUAK2 NUDT18 PRPF18 PUS1
Column: media-6.csv--Unnamed_1471

Genes (7): ABTB1 GARRE1 KIRREL3 PSME3IP1 RABEP2 RNF170 THOC5
Column: media-6.csv--Unnamed_1472

Genes (7): ADAMTS12 NTNG2 PHC3 THSD4 USP6NL WNT10A YARS1
Column: media-6.csv--Unnamed_1473

Genes (7): ADAMTS10 AFAP1L2 DNAJC5 FAM131B PDXK UBA5 WWC2
Column: media-6.csv--Unnamed_1474

Genes (7): AQR DCAKD DGLUCY IL38 KCNIP4 MADD SLCO5A1
Column: media-6.csv--Unnamed_1475

Genes (7): CAMK2G CAV1 NOS1AP PLA2G12B PNPLA3 PODNL1 TMEM62
Column: media-6.csv--Unnamed_1476

Genes (7): BPIFB2 CASK DGAT2 HDAC11 NRSN2 TMEM63A VANGL1
Column: media-6.csv--Unnamed_1477

Genes (7): GLYR1 PLBD1 SBF2 SEL1L2 SLC8B1 STK16 ZNF646
Column: media-6.csv--Unnamed_1478

Genes (7): DCAF11 FBXL18 LPCAT1 RAB11FIP3 RNASE7 RNF146 TMEFF1
Column: media-6.csv--Unnamed_1479

Genes (7): CEP104 GLIS2 RIN3 SCARF1 SEMA6D SKIC8 ST6GALNAC5
Column: media-6.csv--Unnamed_1480

Genes (5): CAV2 CSRNP3 DOCK4 USP32 ZNF672
Column: media-6.csv--Unnamed_1481

Genes (7): ATP8B4 HDAC9 LY6D SFXN3 SHOC2 TRIM55 TRPM3
Column: media-6.csv--Unnamed_1482

Genes (7): ADAM12 DCAF17 KDM2B RPP21 RUNX2 USP34 ZNF611
Column: media-6.csv--Unnamed_1483

Genes (7): CCDC15 CCP110 MED25 PDCD1LG2 PRR5L SLC25A12 SLC9A7
Column: media-6.csv--Unnamed_1484

Genes (7): CD276 CYBRD1 FKBP6 RUVBL1 SETD1A SHARPIN TUBA4B
Column: media-6.csv--Unnamed_1485

Genes (7): ACCS CALM1 KLF7 LAPTM4A NAA60 RASSF7 ZNF239
Column: media-6.csv--Unnamed_1486

Genes (7): BAIAP2L2 HINT2 HYI IFT140 PDHX RUNX1 TMC7
Column: media-6.csv--Unnamed_1487

Genes (7): BTNL8 CUL5 FAHD1 MCEE PLPP1 VCPIP1 ZNF536
Column: media-6.csv--Unnamed_1488

Genes (7): ADM2 CCDC33 CLSTN3 LOXL3 PLPP3 QTRT1 UBXN6
Column: media-6.csv--Unnamed_1489

Genes (7): ABHD1 BBOF1 CABLES2 RUNX1T1 SLK SPEF2 TSGA10
Column: media-6.csv--Unnamed_1490

Genes (7): AKNA CREB3L3 GDF5 MAP6D1 NPFF PHACTR2 TRIM46
Column: media-6.csv--Unnamed_1491

Genes (7): CAT CDK13 LRRC8E NCOA3 PBX4 RIPOR2 UBXN8
Column: media-6.csv--Unnamed_1492

Genes (7): CHAF1B FRAS1 PDE8B SLC35G2 SORBS2 STARD8 TNIP3
Column: media-6.csv--Unnamed_1493

Genes (7): ACAD10 CANX COX4I2 KIAA0319L PSMG1 TBKBP1 THOC7
Column: media-6.csv--Unnamed_1494

Genes (7): CLTCL1 GPT2 HDAC4 SRCIN1 SYNPO2L TP63 UXS1
Column: media-6.csv--Unnamed_1495

Genes (7): CAPG COQ8B JRK LNX1 SLC66A2 TOX TTYH3
Column: media-6.csv--Unnamed_1496

Genes (7): ASRGL1 CBFA2T3 CCNP ESS2 LZTS3 PLEKHA8 SLC44A4
Column: media-6.csv--Unnamed_1497

Genes (7): EDC3 KIAA0513 PRRC2B SKAP1 SLC35E1 SYN3 VWA7
Column: media-6.csv--Unnamed_1498

Genes (7): CNDP1 DNAH17 JADE3 KAT6A LY6G6C NAA15 PUDP
Column: media-6.csv--Unnamed_1499

Genes (7): ABHD18 CAPN1 CD151 L2HGDH LY6G5C RTCA UNC119B
Column: media-6.csv--Unnamed_1500

Genes (7): DBF4B DHDDS EIF4EBP3 POFUT3 PRR3 RASSF2 USP9X
Column: media-6.csv--Unnamed_1501

Genes (7): B3GNT9 CAPN2 PLPPR3 RAPGEF5 RUNX3 SPSB1 THUMPD2
Column: media-6.csv--Unnamed_1502

Genes (7): BCLAF1 CAPN3 CDC42BPA MFAP5 PCDHGB4 SYNDIG1 TEDC2
Column: media-6.csv--Unnamed_1503

Genes (7): CRACR2A DCHS1 EIF4A3 ITIH5 MYO19 NOL10 UBL4A
Column: media-6.csv--Unnamed_1504

Genes (7): ATG13 B9D2 ERMP1 GPR65 PTCH2 TKTL1 TTI2
Column: media-6.csv--Unnamed_1505

Genes (7): BRD3 CAPS CYB5B KCNK5 KMT5C PAQR6 TM9SF4
Column: media-6.csv--Unnamed_1506

Genes (7): ABCB11 ARID1A DENND1C TBC1D5 TMEM134 TUBA1C USP5
Column: media-6.csv--Unnamed_1507

Genes (7): CDA CEP76 COL18A1 DYSF MUS81 NCOA1 PYROXD2
Column: media-6.csv--Unnamed_1508

Genes (7): COLQ HKDC1 JADE1 MLF2 NUMB PIEZO1 SLC67A2
Column: media-6.csv--Unnamed_1509

Genes (7): CMIP DENND2D DYNLL1 FBXO11 OFD1 RNF144A TRRAP
Column: media-6.csv--Unnamed_1510

Genes (7): ACOX2 CALM3 CHD9 MATR3 PLCD4 SCD5 TNKS
Column: media-6.csv--Unnamed_1511

Genes (7): ALDH4A1 ATAT1 CAST EEPD1 FHOD3 RTN4IP1 SNX17
Column: media-6.csv--Unnamed_1512

Genes (7): ACOX3 DUSP16 FCRLA KIAA0586 OPA3 SERPINA6 WLS
Column: media-6.csv--Unnamed_1513

Genes (7): ADTRP APOL5 AXIN1 GRHL2 IRS2 MTSS1 SPG11
Column: media-6.csv--Unnamed_1514

Genes (7): ABHD14B APOL3 AXIN2 DSN1 EIF3A NUP214 PTDSS1
Column: media-6.csv--Unnamed_1515

Genes (7): ARMC9 BRAP EIF3B IFT56 SERTAD2 TAS1R1 ZNF496
Column: media-6.csv--Unnamed_1516

Genes (7): CCDC92 CDC45 CKAP5 EIF3D GALR3 KMT2D STN1
Column: media-6.csv--Unnamed_1517

Genes (7): ALPK1 CAPZB EIF3H ELOVL7 MAML1 SH3BP5L ZNF503
Column: media-6.csv--Unnamed_1518

Genes (7): CALD1 EIF3I FZD6 KDM7A LRCH3 NAA50 PHYHIP
Column: media-6.csv--Unnamed_1519

Genes (7): ACSF2 CBL FZD9 KLHL22 LNPK PCNX2 TATDN2
Column: media-6.csv--Unnamed_1520

Genes (7): ESRP2 GFI1B MRPL19 PRRT1 SLC4A4 TARS2 TMEM25
Column: media-6.csv--Unnamed_1521

Genes (7): CARS1 DAZAP2 DOCK5 EIF4G3 FXR1 NUBPL PTPN5
Column: media-6.csv--Unnamed_1522

Genes (7): CBR4 ILKAP ORAI2 PSME3IP1 SCRN1 TCF7L1 VAMP4
Column: media-6.csv--Unnamed_1523

Genes (7): ADPGK AGBL4 IP6K1 NPL PHC3 RUFY1 STX11
Column: media-6.csv--Unnamed_1524

Genes (7): BECN1 CDCA3 CDK2AP1 ELL3 ORAI1 RNF40 WWC2
Column: media-6.csv--Unnamed_1525

Genes (7): ACTN4 CBLB CEP63 CTIF DGLUCY KATNAL2 ZBTB45
Column: media-6.csv--Unnamed_1526

Genes (7): ARHGAP24 CALML3 DELE1 MFSD2A PEA15 PHAF1 TMEM62
Column: media-6.csv--Unnamed_1527

Genes (7): EPPK1 HYAL2 NRSN2 RPUSD4 SFI1 STAM TUBB1
Column: media-6.csv--Unnamed_1528

Genes (7): AIFM2 CASP2 DGAT1 GIT2 ITPKC SLC8B1 WNT5B
Column: media-6.csv--Unnamed_1529

Genes (7): ACTN1 ADO FBXL18 H3C6 KEAP1 SCUBE1 ZBP1
Column: media-6.csv--Unnamed_1530

Genes (7): B4GALT4 COLEC12 CUL7 MLLT10 ODAD4 SEMA6D ZSCAN10
Column: media-6.csv--Unnamed_1531

Genes (7): AIF1L ARHGEF17 B4GALT3 CLPTM1L CSRNP3 CUBN POMGNT2
Column: media-6.csv--Unnamed_1532

Genes (7): B4GALT2 CALR DNAJC6 LINGO1 MTERF2 RILP TRPM3
Column: media-6.csv--Unnamed_1533

Genes (7): CCDC6 COG3 DCAF17 DPF3 MIGA2 SERPINH1 TRIM14
Column: media-6.csv--Unnamed_1534

Genes (6): ABCC3 ANP32A CCDC15 FYRD1 JAKMIP2 UCK1
Column: media-6.csv--Unnamed_1535

Genes (7): FLAD1 MELK NOL4 NPRL3 TMTC4 TMUB1 TUBA4B
Column: media-6.csv--Unnamed_1536

Genes (7): CALM1 GAN NCOA4 NFATC2IP RASSF5 TRADD ZEB2
Column: media-6.csv--Unnamed_1537

Genes (7): BAIAP2L2 BCL2L12 CAMK4 CEP89 PDGFD SNX4 TESPA1
Column: media-6.csv--Unnamed_1538

Genes (7): RTP3 SLC7A5 SNX3 TET1 VCPIP1 ZBTB24 ZNF341
Column: media-6.csv--Unnamed_1539

Genes (7): AOPEP CCDC33 CCM2 CPEB4 PLEKHM1 PTDSS2 URI1
Column: media-6.csv--Unnamed_1540

Genes (7): BBOF1 CAMK2A CTNNAL1 ELMO1 MAP4K3 ZKSCAN3 ZMIZ2
Column: media-6.csv--Unnamed_1541

Genes (7): ADAM19 GAB2 H4C3 HM13 SP6 TMEM87B TRIM46
Column: media-6.csv--Unnamed_1542

Genes (7): C2CD5 CCDC68 GBF1 LRRC8E MOB2 SELENOO SLC35B4
Column: media-6.csv--Unnamed_1543

Genes (7): ATOH8 CCDC3 FRAS1 MYOM1 PUS1 RUSC2 SLC38A1
Column: media-6.csv--Unnamed_1544

Genes (7): ABTB1 DYNLRB2 FARP2 LRRC3 RIPK1 THOC7 UTP4
Column: media-6.csv--Unnamed_1545

Genes (7): CRADD DYNLRB1 GDPD5 KIAA0319 SPRYD3 UXS1 WNT10A
Column: media-6.csv--Unnamed_1546

Genes (7): DNAJC5 FBXO38 FIBCD1 PPP1R26 SLC66A2 TLN2 TNFSF13
Column: media-6.csv--Unnamed_1547

Genes (7): ASRGL1 CRISPLD1 KCNIP4 LRIG2 RAB2B TDRD3 TNFSF12
Column: media-6.csv--Unnamed_1548

Genes (7): CD99L2 CYRIA EDC3 MED24 PNPLA3 RITA1 TNFSF9
Column: media-6.csv--Unnamed_1549

Genes (7): ADAM23 BPIFB2 MAGI2 NAA15 RPS6KL1 TRIM11 ZFYVE19
Column: media-6.csv--Unnamed_1550

Genes (7): ABHD18 ADAM15 C1orf21 SEL1L2 TRAPPC9 TRIM66 ZNRF1
Column: media-6.csv--Unnamed_1551

Genes (7): ADAM9 CSRNP2 DBF4B DCAF11 HSH2D SLC4A9 TOMM70
Column: media-6.csv--Unnamed_1552

Genes (7): ABHD13 CDS2 JAM3 SETDB1 SKIC8 SPSB1 TXNDC5
Column: media-6.csv--Unnamed_1553

Genes (6): CLPB FERMT3 LRBA PABPC4 PPFIBP2 TEDC2
Column: media-6.csv--Unnamed_1554

Genes (7): AREL1 MYO19 NRIP2 PDRG1 SHOC2 SNAP23 TNS4
Column: media-6.csv--Unnamed_1555

Genes (7): ADAM12 APOLD1 CGNL1 CRISPLD2 NAPG SEC24D TTI2
Column: media-6.csv--Unnamed_1556

Genes (7): BRD3 COL21A1 FCHSD2 NAPA PDCD1LG2 RELT YPEL3
Column: media-6.csv--Unnamed_1557

Genes (7): CAMK2B CD276 GGACT HYAL3 SYTL1 TLK1 TMEM134
Column: media-6.csv--Unnamed_1558

Genes (7): CDADC1 INHBE MATN4 MUS81 RASSF7 UBASH3B URB1
Column: media-6.csv--Unnamed_1559

Genes (7): DLK1 HKDC1 PDHX PPFIBP1 RIOK1 TRIM8 ZC3H11A
Column: media-6.csv--Unnamed_1560

Genes (7): CUL5 FBP2 FBXL20 FBXO11 SLC25A18 TOX4 URM1
Column: media-6.csv--Unnamed_1561

Genes (7): AJUBA ATG10 CDC5L CHD9 NECTIN4 TNFRSF10C UBXN6
Column: media-6.csv--Unnamed_1562

Genes (7): FHOD3 ITCH SNX27 TNFRSF10B TOX2 TSGA10 ZBTB39
Column: media-6.csv--Unnamed_1563

Genes (7): ACTN2 AKNA DISP1 GRWD1 OPA3 SACK1D TBC1D4
Column: media-6.csv--Unnamed_1564

Genes (7): FRMD5 OSBPL2 PBX4 SPG11 SUCLG2 TMEM163 ZNF484
Column: media-6.csv--Unnamed_1565

Genes (7): CAB39L LONP2 NUP214 RANBP3 RHOBTB1 SLC35G2 SUCLG1
Column: media-6.csv--Unnamed_1566

Genes (6): ACAD10 ARMC9 ITM2C TAS1R3 TRIM24 ZBED4
Column: media-6.csv--Unnamed_1567

Genes (7): CCDC92 IL18R1 RBM4B SACK1A SRCIN1 TELO2 TSPAN14
Column: media-6.csv--Unnamed_1568

Genes (7): ALPK1 ARHGAP19 CCIN CDT1 FRMD8 TECPR2 TTYH3
Column: media-6.csv--Unnamed_1569

Genes (7): CDKL1 KAZALD1 MAD1L1 NAA50 RBM17 SLC44A4 SV2B
Column: media-6.csv--Unnamed_1570

Genes (7): ACSF2 BANF1 CDC6 DIAPH3 ESYT3 PIGY VWA7
Column: media-6.csv--Unnamed_1571

Genes (7): DCAF5 LY6G6C PPFIA1 SV2A TAF3 TARS2 TSC22D4
Column: media-6.csv--Unnamed_1572

Genes (7): FGF18 LY6G5C NUBPL PHYKPL SRGAP3 TMEM120A TSSK3
Column: media-6.csv--Unnamed_1573

Genes (7): AKAP1 DPM2 MFAP5 ORAI2 RAB34 RBM19 SLC43A1
Column: media-6.csv--Unnamed_1574

Genes (7): GPR61 INPP4B ITIH5 RUFY1 SGSM2 SLC35D4 VMP1
Column: media-6.csv--Unnamed_1575

Genes (7): B9D2 ELL3 ISCA1 LIN7A PKP4 RABGAP1L TBC1D10A
Column: media-6.csv--Unnamed_1576

Genes (7): BCO2 CAMK2D CEP63 CYB5B IQGAP1 REPS1 TMCC2
Column: media-6.csv--Unnamed_1577

Genes (7): ARHGAP44 NRP2 PHAF1 PIK3R3 SLC14A2 SLC25A2 USP5
Column: media-6.csv--Unnamed_1578

Genes (7): ARNT2 CNTNAP1 COL18A1 DOCK8 NRP1 PRSS27 STAM
Column: media-6.csv--Unnamed_1579

Genes (7): ENC1 FAM20B FGFBP2 ITPKC KYAT1 MLF2 PPP1R14C
Column: media-6.csv--Unnamed_1580

Genes (7): CMIP ELL KCNAB2 NCAPD2 SCUBE1 SNX25 SYNGAP1
Column: media-6.csv--Unnamed_1581

Genes (7): CALM3 CD84 IKBKG KCTD10 MLLT10 RNF10 TRIM7
Column: media-6.csv--Unnamed_1582

Genes (7): CUBN GAS7 GMPS IQSEC1 KRTAP3-1 NUAK2 SSPN
Column: media-6.csv--Unnamed_1583

Genes (7): DGKZ EEPD1 MTERF2 RNF170 STARD3NL TMEM11 ZBTB40
Column: media-6.csv--Unnamed_1584

Genes (7): ADAMTS12 CCDC6 DGKE DUSP16 SOCS2 STK40 ZBTB5
Column: media-6.csv--Unnamed_1585

Genes (6): ADAMTS10 APOL5 DGKD GGH LPGAT1 SPRTN
Column: media-6.csv--Unnamed_1586

Genes (7): APOL3 CFLAR CST7 FLAD1 HDAC10 MFN2 SLCO5A1
Column: media-6.csv--Unnamed_1587

Genes (7): CAMK2G CCN4 COL27A1 JOSD1 NCOA4 RASSF4 TAS1R1
Column: media-6.csv--Unnamed_1588

Genes (7): CDC25A FBF1 KMT2D LRMDA PDGFD PROM1 VANGL1
Column: media-6.csv--Unnamed_1589

Genes (7): HELZ KSR1 PAQR8 SBF2 SH3BP5L TET1 TM2D1
Column: media-6.csv--Unnamed_1590

Genes (7): ANKRD13A CPEB4 CPZ IMMP2L KDM7A PUM3 RNF146
Column: media-6.csv--Unnamed_1591

Genes (7): ABCC11 DCLRE1A LNPK PIP5K1B ST6GALNAC5 TSC22D1 ZKSCAN3
Column: media-6.csv--Unnamed_1592

Genes (7): ASAP2 CDC25B CHST1 PRRT1 SFXN3 SLC4A11 SP6
Column: media-6.csv--Unnamed_1593

Genes (7): CBX4 CCDC68 DLEC1 FXR1 NR1I2 PIP4K2B ZNF611
Column: media-6.csv--Unnamed_1594

Genes (7): FCGBP ILKAP MED25 PLA2G6 PUS1 SHANK3 XYLB
Column: media-6.csv--Unnamed_1595

Genes (7): ABTB1 NPL OXSR1 PROZ SHARPIN SPNS1 ZCCHC3
Column: media-6.csv--Unnamed_1596

Genes (7): CDK2AP1 FAM234A MYLK2 WDR1 WHR1 WNT10A ZNF239
Column: media-6.csv--Unnamed_1597

Genes (7): ACTN4 AMMECR1 CCDC8 CCKAR DNAJC5 HYI STRIP1
Column: media-6.csv--Unnamed_1598

Genes (7): BCAS1 CALML3 FAHD1 HS3ST4 KCNIP4 LDB1 NCALD
Column: media-6.csv--Unnamed_1599

Genes (7): ARB2A HS3ST3B1 MICALL1 PER3 PNPLA3 QTRT1 TUBB1
Column: media-6.csv--Unnamed_1600

Genes (7): BPIFB2 GDF5 HS3ST3A1 PER2 PLA2G10 SLX9 WNT5B
Column: media-6.csv--Unnamed_1601

Genes (7): BRIP1 MVP NCOA3 RGS8 SEL1L2 SYNJ1 ZBP1
Column: media-6.csv--Unnamed_1602

Genes (7): AGPS CHAF1B COLEC12 DCAF11 IER3 SLC23A2 TMPRSS13
Column: media-6.csv--Unnamed_1603

Genes (7): CANX CLPTM1L EAF1 OBSCN SKIC8 SLC23A1 SYNJ2
Column: media-6.csv--Unnamed_1604

Genes (6): ARHGEF7 CALR CLTCL1 EMILIN2 NKD1 THRAP3
Column: media-6.csv--Unnamed_1605

Genes (7): CAPG DPF3 MED12 PPFIA3 RRP36 SHOC2 SPARCL1
Column: media-6.csv--Unnamed_1606

Genes (7): ADAM12 ANP32A ESS2 NR1I3 SLC45A3 SPHK1 SPOP
Column: media-6.csv--Unnamed_1607

Genes (7): KATNAL1 NPRL3 NR1H4 PDCD1LG2 SQSTM1 STON2 SYN3
Column: media-6.csv--Unnamed_1608

Genes (7): ADGRV1 CD276 GAN HELZ2 NUP153 PUDP SGPL1
Column: media-6.csv--Unnamed_1609

Genes (7): CAMK4 CAPN1 CDC16 DTNBP1 KNDC1 NR1D2 RASSF7
Column: media-6.csv--Unnamed_1610

Genes (7): CNTNAP4 FHIP1B NAE1 PDHX RBX1 SLC7A5 USP9X
Column: media-6.csv--Unnamed_1611

Genes (7): CAPN2 CDC42 CUL5 ITPRIP PTDSS2 SLC10A7 TAX1BP1
Column: media-6.csv--Unnamed_1612

Genes (7): ARMC2 CAMK2A CAPN3 CNOT12 DOP1B KRIT1 UBXN6
Column: media-6.csv--Unnamed_1613

Genes (7): CIPC EIF2B3 HM13 MYCBPAP REC8 TSGA10 UBL4A
Column: media-6.csv--Unnamed_1614

Genes (7): AKNA ANKRD27 DIXDC1 DMTF1 EIF2B5 MOB2 TKTL1
Column: media-6.csv--Unnamed_1615

Genes (7): CAPS CDH1 CPNE3 PBX4 SLC38A1 TANC1 ULK1
Column: media-6.csv--Unnamed_1616

Genes (6): ARID1A BUD31 FBXO30 FHDC1 LRRC3 SLC35G2
Column: media-6.csv--Unnamed_1617

Genes (6): ACAD10 ARL6 DYSF GDPD5 MTMR3 SSH2
Column: media-6.csv--Unnamed_1618

Genes (6): COLQ FBXO38 FCN3 MTMR2 SRCIN1 USP44
Column: media-6.csv--Unnamed_1619

Genes (6): ACTN3 GFM1 SLC41A2 TDRD3 TRRAP TTYH3
Column: media-6.csv--Unnamed_1620

Genes (6): ACOX2 CPNE1 MAPKAPK5 PCBD2 SLC44A4 VOPP1
Column: media-6.csv--Unnamed_1621

Genes (6): AP1G2 CAST CYRIA PRAM1 SCRT2 VWA7
Column: media-6.csv--Unnamed_1622

Genes (6): ACOX3 AP1M1 BHLHE40 INTS14 LY6G6C QRFPR
Column: media-6.csv--Unnamed_1623

Genes (6): AXIN1 BCAR3 ENDOU LY6G5C PIAS1 TRIM11
Column: media-6.csv--Unnamed_1624

Genes (6): ACAD11 AXIN2 CACNA1I CDC14B CSRNP2 MFAP5
Column: media-6.csv--Unnamed_1625

Genes (6): BRAP CACNA1H CDC14A CEP78 ITIH5 TXNDC5
Column: media-6.csv--Unnamed_1626

Genes (6): B9D2 CACNA1G CDC45 CLPB TCAP USP42
Column: media-6.csv--Unnamed_1627

Genes (6): CAPZB CCNC CYB5B PDRG1 PRPF18 ZNRF3
Column: media-6.csv--Unnamed_1628

Genes (6): APOLD1 EVA1A FZD6 HERC2 THOC5 USP5
Column: media-6.csv--Unnamed_1629

Genes (6): BSN COL18A1 COL21A1 FZD9 SYDE2 YARS1
Column: media-6.csv--Unnamed_1630

Genes (6): CAMK2B GFI1B KAT8 MBD4 MLF2 PDXK
Column: media-6.csv--Unnamed_1631

Genes (6): CARS1 CDADC1 CMIP MADD PPP1R1B SKAP2
Column: media-6.csv--Unnamed_1632

Genes (6): ARID5B CALM3 CAV1 FUBP3 TCF7L1 TRIM8
Column: media-6.csv--Unnamed_1633

Genes (6): ADPGK ANXA9 CASK CCND2 SSPN URM1
Column: media-6.csv--Unnamed_1634

Genes (6): BLTP1 EEPD1 GSG1 NECTIN4 STK16 TOP3B
Column: media-6.csv--Unnamed_1635

Genes (6): AP3D1 ASCC2 DRC3 DUSP16 SNX27 TMEFF1
Column: media-6.csv--Unnamed_1636

Genes (6): APOL5 BTRC CDCA3 NLRC5 SACK1D SCARF1
Column: media-6.csv--Unnamed_1637

Genes (6): ANTXR1 APOL3 CAV2 CCND3 KATNAL2 TMEM163
Column: media-6.csv--Unnamed_1638

Genes (6): ARHGAP24 CAB39L LY6D P4HA2 STX7 TAS1R1
Column: media-6.csv--Unnamed_1639

Genes (6): EPPK1 ITM2C KMT2D LOXL4 RUNX2 USP13
Column: media-6.csv--Unnamed_1640

Genes (6): CASP2 ELMOD3 HPS4 SH3BP5L SLC25A12 TSPAN14
Column: media-6.csv--Unnamed_1641

Genes (6): CDT1 H3C6 KDM7A NAV3 RUVBL1 SLC49A3
Column: media-6.csv--Unnamed_1642

Genes (5): KAZALD1 KLF7 LNPK NAV2 ODAD4
Column: media-6.csv--Unnamed_1643

Genes (6): ABCC10 CHD6 DIAPH3 FAM110A PRRT1 RUNX1
Column: media-6.csv--Unnamed_1644

Genes (6): AIF1L FGD3 FXR1 MINDY4 PLPP1 TSC22D4
Column: media-6.csv--Unnamed_1645

Genes (6): FAR1 ILKAP MVB12B PLPP3 RILP TSSK3
Column: media-6.csv--Unnamed_1646

Genes (6): AKAP1 BFSP2 COG3 KLHL6 NPL RUNX1T1
Column: media-6.csv--Unnamed_1647

Genes (6): CDK2AP1 METTL25 NPFF SEC16B UCK1 VMP1
Column: media-6.csv--Unnamed_1648

Genes (6): ACTN4 CDK13 ISCA1 SETD3 STBD1 TMUB1
Column: media-6.csv--Unnamed_1649

Genes (6): CALML3 CAMK2D DYNC2I2 PDE8B RASSF5 USP48
Column: media-6.csv--Unnamed_1650

Genes (6): BCL2L12 MEX3B PSMG1 SELENBP1 SLC14A2 TUBB1
Column: media-6.csv--Unnamed_1651

Genes (6): BMERB1 DOCK8 RTP3 TP63 WNT5B ZNF541
Column: media-6.csv--Unnamed_1652

Genes (6): CCM2 JRK PGLYRP1 PPP1R14C TMEM117 ZBP1
Column: media-6.csv--Unnamed_1653

Genes (6): CBFA2T3 COLEC12 DRC9 ELL GUCD1 LIMD1
Column: media-6.csv--Unnamed_1654

Genes (6): CLPTM1L GLB1L2 HSD17B6 TRIM7 ZMIZ2 ZMYND15
Column: media-6.csv--Unnamed_1655

Genes (6): C11orf68 CALR DRC7 NUAK2 SKAP1 TNFSF18
Column: media-6.csv--Unnamed_1656

Genes (6): DNAH17 DPF3 H4C3 KLC4 LRRC8C RNF170
Column: media-6.csv--Unnamed_1657

Genes (6): ADAMTS12 ANP32A KALRN RTCA SELENOO TRAF7
Column: media-6.csv--Unnamed_1658

Genes (6): ADAMTS10 EIF4EBP3 FAM167A MAF1 NPRL3 RSPRY1
Column: media-6.csv--Unnamed_1659

Genes (6): DPH6 DYNLRB2 GAN RHBDD1 RUNX3 SLCO5A1
Column: media-6.csv--Unnamed_1660

Genes (6): ATP13A4 CAMK2G CAMK4 CDKL2 DYNLRB1 PCDHGB4
Column: media-6.csv--Unnamed_1661

Genes (6): ACVR1 BBOX1 DCHS1 SLC7A5 TLN2 VANGL1
Column: media-6.csv--Unnamed_1662

Genes (6): CRISPLD1 PTCH2 PTDSS2 SBF2 SYT8 ZCCHC9
Column: media-6.csv--Unnamed_1663

Genes (6): CAMK2A CD99L2 KCNK5 RNF146 UBE3D ZDHHC18
Column: media-6.csv--Unnamed_1664

Genes (6): ABCB11 HM13 MRI1 PHLDB2 RPS6KL1 ST6GALNAC5
Column: media-6.csv--Unnamed_1665

Genes (5): MOB2 NCOA1 PSD2 TMEM250 TRAPPC9
Column: media-6.csv--Unnamed_1666

Genes (6): LTBP4 NUMB SFXN3 SLC38A1 SLC4A9 TAF1C
Column: media-6.csv--Unnamed_1667

Genes (6): DYNLL1 LRRC3 SH3BGRL2 SLF1 TAF1B ZNF611
Column: media-6.csv--Unnamed_1668

Genes (6): EFCAB11 GDPD5 JAM3 MED25 SGIP1 TNKS
Column: media-6.csv--Unnamed_1669

Genes (6): ALDH4A1 FBXO38 FERMT3 GARNL3 SHARPIN TAF1A
Column: media-6.csv--Unnamed_1670

Genes (6): CAMKK1 MPZL1 NRIP2 SERPINA6 TDRD3 ZNF239
Column: media-6.csv--Unnamed_1671

Genes (6): CRISPLD2 FAHD1 IRS2 MAP3K14 SLC37A3 VOPP1
Column: media-6.csv--Unnamed_1672

Genes (6): CYRIA EIF3A QTRT1 SNX21 TCHP YPEL3
Column: media-6.csv--Unnamed_1673

Genes (6): EIF3B GDF5 HYAL3 INTS14 PSMG3 SOCS3
Column: media-6.csv--Unnamed_1674

Genes (6): CLIC3 EIF3D HSDL2 INHBE NCOA3 TRIM11
Column: media-6.csv--Unnamed_1675

Genes (6): BRSK2 CHAF1B CSRNP2 EIF3H QNG1 RIOK1
Column: media-6.csv--Unnamed_1676

Genes (6): CANX CHCHD5 EIF3I HIP1R SLC25A18 TXNDC5
Column: media-6.csv--Unnamed_1677

Genes (6): ATG10 CBL CLPB CLTCL1 OTULIN ZNF282
Column: media-6.csv--Unnamed_1678

Genes (6): CAPG CARD19 ITCH KLHL13 PDRG1 SLC4A4
Column: media-6.csv--Unnamed_1679

Genes (6): APOLD1 BAZ1B EIF4G3 ESS2 GRWD1 POLDIP3
Column: media-6.csv--Unnamed_1680

Genes (6): COL21A1 SLC25A33 SYN3 TP53I13 VAMP4 ZNF484
Column: media-6.csv--Unnamed_1681

Genes (6): CAMK2B DNAJC30 LONP2 PUDP STX11 ZNF616
Column: media-6.csv--Unnamed_1682

Genes (6): BECN1 CAPN1 CDADC1 STK24 TAS1R3 THAP3
Column: media-6.csv--Unnamed_1683

Genes (6): BTBD10 CBLB EXOC3L2 RBP5 TRIM8 USP9X
Column: media-6.csv--Unnamed_1684

Genes (6): CAPN2 FER1L5 PEA15 RBM4B RNF135 URM1
Column: media-6.csv--Unnamed_1685

Genes (6): CAPN3 CTU1 FRMD8 HYAL2 NECTIN4 TMEM79
Column: media-6.csv--Unnamed_1686

Genes (6): DGAT1 EIF1AD FAM110B MAD1L1 SNX27 UBL4A
Column: media-6.csv--Unnamed_1687

Genes (6): ACTN1 ESYT3 SACK1D SEMA5A TKTL1 TMEM175
Column: media-6.csv--Unnamed_1688

Genes (6): B4GALT4 CAPS MED30 TAF3 TMEM163 ZDHHC16
Column: media-6.csv--Unnamed_1689

Genes (6): ARID1A B4GALT3 CAB39L ING5 TMEM120A TMEM41A
Column: media-6.csv--Unnamed_1690

Genes (6): B4GALT2 DYSF ITM2C MCFD2 RAB34 WDR83
Column: media-6.csv--Unnamed_1691

Genes (6): B3GALNT1 BMF COLQ GPR61 TSPAN14 UTP23
Column: media-6.csv--Unnamed_1692

Genes (6): B3GALT2 CDT1 GINS4 SPAG9 TBC1D10A TRRAP
Column: media-6.csv--Unnamed_1693

Genes (6): ACOX2 B3GALT1 BCO2 BTAF1 KAZALD1 LLPH
Column: media-6.csv--Unnamed_1694

Genes (6): CASP10 CAST DIAPH3 ERI1 SERPINH1 USHBP1
Column: media-6.csv--Unnamed_1695

Genes (6): ABCC3 ACOX3 SH2D2A SLC25A2 TSC22D4 UQCC2
Column: media-6.csv--Unnamed_1696

Genes (6): AXIN1 CHCHD6 PRSS27 PSTPIP2 TRADD TSSK3
Column: media-6.csv--Unnamed_1697

Genes (6): AKAP1 AXIN2 FGFBP2 MBTPS1 PYM1 SCRN2
Column: media-6.csv--Unnamed_1698

Genes (6): BRAP NUDT16L1 PSTPIP1 SNX25 SNX4 VMP1
Column: media-6.csv--Unnamed_1699

Genes (6): CDC45 GPRC5A ISCA1 KCTD10 NR0B2 SNX3
Column: media-6.csv--Unnamed_1700

Genes (6): CAMK2D CAPZB KRTAP3-1 URI1 VPS25 YIF1B
Column: media-6.csv--Unnamed_1701

Genes (6): CTNNAL1 FZD6 MLIP SLC14A2 STARD3NL TMEM107
Column: media-6.csv--Unnamed_1702

Genes (6): ADAM19 DOCK8 FZD9 MON1A SHF STK40
Column: media-6.csv--Unnamed_1703

Genes (6): ACBD6 GBF1 GFI1B MAP7 PPP1R14C SPRTN
Column: media-6.csv--Unnamed_1704

Genes (6): CARS1 ELL HDAC10 MYOM1 NFS1 SARNP
Column: media-6.csv--Unnamed_1705

Genes (6): PRC1 RASSF4 RIPK1 TCF7L1 TRIM7 ZBED3
Column: media-6.csv--Unnamed_1706

Genes (6): ADPGK CRADD MCU NUAK2 TM2D1 ZNF414
Column: media-6.csv--Unnamed_1707

Genes (6): GSG1 IMMP2L PCGF5 RNF170 SLC7A6 TNFSF13
Column: media-6.csv--Unnamed_1708

Genes (6): ADAMTS12 COA8 DRC3 PIP5K1B SLC13A2 TNFSF12
Column: media-6.csv--Unnamed_1709

Genes (6): ADAMTS10 AKT1S1 CDCA3 PAPSS2 SLC4A11 TNFSF9
Column: media-6.csv--Unnamed_1710

Genes (6): ADAM23 KATNAL2 PAPSS1 PIP4K2B SLCO5A1 TMEM101
Column: media-6.csv--Unnamed_1711

Genes (6): ADAM15 ARHGAP24 CAMK2G PLA2G6 RECK STARD13
Column: media-6.csv--Unnamed_1712

Genes (6): ADAM9 COG8 EPPK1 PIAS2 SPNS1 VANGL1
Column: media-6.csv--Unnamed_1713

Genes (6): CASP2 CDS2 COX19 FAM234A SBF2 SOAT2
Column: media-6.csv--Unnamed_1714

Genes (6): CAVIN2 CCDC8 H3C6 MAP3K6 PABPC4 RNF146
Column: media-6.csv--Unnamed_1715

Genes (6): NCALD ODAD4 RASAL1 SNAP23 ST6GALNAC5 ZNF486
Column: media-6.csv--Unnamed_1716

Genes (5): ARB2A FAM110A HOOK3 NAPG PPP1R3E
Column: media-6.csv--Unnamed_1717

Genes (6): AIF1L LRSAM1 NAPA NSMAF PLA2G10 SFXN3
Column: media-6.csv--Unnamed_1718

Genes (6): ASH2L BRIP1 CASQ1 MATN4 RILP ZNF611
Column: media-6.csv--Unnamed_1719

Genes (6): CLDN10 COG3 MED25 NCK2 RGS9 TMPRSS13
Column: media-6.csv--Unnamed_1720

Genes (6): CLDN8 CYSTM1 DLK1 OBSCN SHARPIN UCK1
Column: media-6.csv--Unnamed_1721

Genes (6): CLDN6 EMILIN2 FBP2 GNPAT TMUB1 ZNF239
Column: media-6.csv--Unnamed_1722

Genes (6): HYI PROK1 PYGO2 RASSF5 SPARCL1 TNFRSF10C
Column: media-6.csv--Unnamed_1723

Genes (6): BCL2L12 CARD11 FAHD1 LDB2 SPOP TNFRSF10B
Column: media-6.csv--Unnamed_1724

Genes (6): ACTN2 CLDN9 DYRK3 KATNAL1 QTRT1 RTP3
Column: media-6.csv--Unnamed_1725

Genes (6): ADGRV1 CCM2 GDF5 RAB11FIP4 SUCLG2 ZNF598
Column: media-6.csv--Unnamed_1726

Genes (6): DTNBP1 MAML2 NCOA3 SPSB3 SUCLG1 ZMIZ2
Column: media-6.csv--Unnamed_1727

Genes (6): CHAF1B FHIP1B FRMPD3 H4C3 IL33 TRIM24
Column: media-6.csv--Unnamed_1728

Genes (6): CANX DOT1L IL36R SELENOO SLC10A7 ZNF697
Column: media-6.csv--Unnamed_1729

Genes (6): ARMC2 CCDC3 CLTCL1 IL18R1 LZTS2 PKMYT1
Column: media-6.csv--Unnamed_1730

Genes (6): ABLIM2 CAPG CCIN DYNLRB2 ESAM MYCBPAP
Column: media-6.csv--Unnamed_1731

Genes (6): ADCK2 ANKRD27 CDKL1 DYNLRB1 ESS2 L3MBTL3
Column: media-6.csv--Unnamed_1732

Genes (6): BANF1 DHX57 NEURL4 SYN3 TLN2 ULK1
Column: media-6.csv--Unnamed_1733

Genes (6): DCAF5 ENKD1 MS4A8 PUDP SLX4 USP14
Column: media-6.csv--Unnamed_1734

Genes (6): CAPN1 CRISPLD1 FBXO30 FGF18 MEGF11 ZNF251
Column: media-6.csv--Unnamed_1735

Genes (6): ARL6 CD99L2 DPM2 MEGF10 USP2 USP9X
Column: media-6.csv--Unnamed_1736

Genes (6): CAPN2 FBN3 INPP4B KIFC2 RPS6KL1 USP44
Column: media-6.csv--Unnamed_1737

Paper: PMC9901011 (part 7 of 9)
